Paper: PMC7653936
Source: Rummagene, which extracts columns of genes from supplementary tables. Genes are given as human symbols even where the study used another organism, and not in the table's order.

Column: 41416_2020_1022_MOESM1_ESM.docx-0-Gene
Caption: Our previous study showed that Galectin-3 plays an important role in HCC progression.2**1**  Supplementary file
Genes (15): CACYBP, CHD8, CTBP2, FBXW11, FOSL1, FZD8, MMP7, NFATC1, PLCB3, PORCN, RAC1, RAC2, RHOA, SFRP4, TBL1XR1
